Gene lists read by software from the paper's tables and supplementary files (Rummagene). Names were converted to human gene symbols, whatever the organism studied; row order is not kept.

Genes (258): ABCE1, ACLY, ACP1, AHCY, AHSA1, ALYREF, AMZ2, ANAPC11, ANP32B, ARHGEF39, ARL6IP1, ASF1B, ATAD2, ATF5, ATP23, ATP5PD, AUNIP, AURKA, AURKB, B4GALNT1, BABAM1, BCL2L12, BIRC5, BRCA1, BRIP1, BUB1, C17orf58, C4orf46, CANT1, CCDC124, CCDC43, CCNA2, CCNB1, CCNB2, CCT7, CDC25A, CDC6, CDCA5, CDK1, CDKN3, CDT1, CENPA, CENPE, CENPH, CENPK, CENPO, CENPX, CEP55, CEP78, CHAC2, CHAF1A, CHAF1B, CHCHD3, CIP2A, CIT, CKS2, CLPP, COIL, COQ5, COX6A1, DBF4, DBF4B, DDX39A, DDX54, DEPDC1B, DHX8, DNA2, DNAJA3, DSCC1, DUS3L, ECSIT, EEF2KMT, EFTUD2, ELAVL1, EME1, ERAL1, ERCC6L, ESPL1, EXO1, FANCG, FANCI, FEN1, FN3KRP, FOXK2, FOXM1, FTSJ3, FXN, GINS1, GINS2, GIT1, GPS1, GTF3C3, H2AZ1, HASPIN, HAUS8, HELLS, HMGB2, HNF4G, HNRNPU, HROB, HSPD1, HSPE1, IGF2BP3, IMPDH2, INTS2, IQCM, JPT1, KIF11, KIF15, KIF18B, KIF20B, KIF22, KIF4A, KPNA2, LDHB, LIN54, LMBR1, LMNB1, LRFN3, LRPPRC, LSM12, LSM4, MAD2L1, MCCC2, MCM10, MELK, METTL23, MIS18A, MKI67, MND1, MNX1, MPV17L2, MRPL12, MRPL19, MRPL21, MRPL4, MRPL45, MRPL58, MRPS23, MRPS7, MRPS9, MTHFD2, MTMR4, MTRFR, MYBL2, NAA15, NCAPG, NCAPG2, NCAPH, NCBP1, NDC80, NDUFAF8, NEIL3, NLE1, NOL11, NPLOC4, NSF, NUDT11, NUF2, NUP85, PBK, PCLAF, PCNA, PGP, PHB1, PHKA1, PKMYT1, PLK1, PLK4, POC1A, POLA2, POLD1, POLR2J, POLR3G, PPAT, PRDM13, PRPSAP1, PRR11, PSMC5, PSMD11, PSMD12, PTTG1, PYCR1, RACGAP1, RAD21, RAD51C, RAD51D, RDM1, RFC5, RMI2, RNASEH2A, RPL38, RPS6KB1, RRM2, RRN3, RWDD4, SAE1, SAPCD2, SCLT1, SGO1, SGO2, SHCBP1, SIGMAR1, SKA1, SKA2, SLC25A10, SLC35B1, SLC39A11, SLX9, SMARCD2, SMC6, SMIM15, SNF8, SNRPA, SNRPF, SPAG5, SPC24, SPC25, SRP68, SRSF1, SRSF9, SUMO2, SUZ12, TACC3, TACO1, TEDC2, TICRR, TIMELESS, TK1, TLK2, TMA16, TMEM38B, TMPO, TOM1L1, TOP2A, TPX2, TRAIP, TRAP1, TRIM37, TROAP, TSEN54, TUFM, TYMS, UBE2O, UBE2S, UBE2T, UHRF1, UNG, USP39, USP7, UTP15, VCF1, VRK1, WDHD1, WDR62, XRCC2, ZNF367, ZWINT
Column: 41598_2023_33897_MOESM1_ESM.xlsx-inf-en_id; 41598_2023_33897_MOESM1_ESM.xlsx-inf-names
Caption: normal, which were also significantly expressed differentially in N + compared to N0 (including 28**1**)  Supplementary Information 1

Genes (87): AGR3, AGTR2, ANKRD42, AQP4, ATP2C2, BMP5, C16orf89, C4A, CAPN13, CC2D1B, CCDC30, CFAP221, CFAP44, CFAP70, CFAP90, CFTR, CLDN23, CORO2B, CPAMD8, CRTAC1, CTSE, CTSH, CTXND1, CYB561D1, CYP39A1, DNAI4, DRC3, DYNC2H1, EFCAB6, EFHC1, ERICH2, FOLR1, GOLGA8R, HP, ITGB6, KCND3, KCNJ15, KLHDC7A, KNDC1, LINGO4, LMOD3, MASP1, MASP2, MCEMP1, MKNK1, MYLK4, NDN, NEDD9, NFIA, NME9, PALMD, PDGFA, PDGFB, PEBP4, PIH1D2, PPP1R1B, PXDC1, RAB17, RASGRF1, RBM44, REPS2, RIMS3, ROS1, SCGB3A2, SCN1A, SCNN1B, SCTR, SEC14L6, SERPINA1, SFTPA2, SFTPB, SFTPD, SKOR1, SLC25A27, SLC46A2, SLC4A4, SLC5A9, SORCS2, SPATA6, TMEM217, TPPP3, TSNAXIP1, UBXN10, VSIG2, VXN, WDR93, WFDC2
Column: 41598_2023_33897_MOESM2_ESM.xlsx-inf-en_id; 41598_2023_33897_MOESM2_ESM.xlsx-inf-names
Caption: normal, which were also significantly expressed differentially in N + compared to N0 (including **2**)  Supplementary Information 2

Paper: PMC10130036
